Paper: PMC9844853 (part 2 of 2)
Gene lists read by software from the paper's tables and supplementary files (Rummagene). Names were converted to human gene symbols, whatever the organism studied; row order is not kept.

Column: pbio.3001924.s009.xlsx-lhx2chip_merge_n_1278-nearest_ensid
Genes (972): AAR2, AASDHPPT, ABCA1, ABCA13, ABCC1, ABCD3, ABHD2, ABL2, ABLIM1, ACBD5, ACBD6, ACE2, ACO1, ACOXL, ACP6, ACTN4, ACTRT2, ADAM17, ADAMTS18, ADAMTS2, ADAMTS5, ADAMTSL3, ADK, ADRB1, ADRB2, ADTRP, AFDN, AFF1, AGBL4, AGPAT3, AGPAT4, AGR3, AGTR1, AHCYL2, AKAIN1, AKAP6, AKAP7, AKIRIN2, AKR1D1, AKT3, ALDH1A1, ALDH8A1, ALPK1, ALPK3, ANK2, ANK3, ANKRD28, ANKRD30A, ANKS4B, ANO6, AOPEP, AP1S2, APBA2, APCDD1, APH1B, APOLD1, APP, AQP1, ARHGAP10, ARHGAP18, ARHGAP21, ARHGAP22, ARHGAP26, ARHGAP29, ARHGAP5, ARHGEF10, ARHGEF38, ARID1B, ARL4A, ARL4C, ARRDC4, ARSB, ARSI, ASPM, ATG5, ATP10A, ATP13A4, ATP5MC3, ATP6V1E2, ATP6V1G3, ATRNL1, ATXN1, ATXN2, ATXN7, AUH, B3GALT2, BACH1, BARHL2, BCAT1, BCL2L13, BCL6, BCOR, BICC1, BMP2, BMP4, BOD1L1, BORA, BORCS5, BRD1, BRINP3, BRMS1L, BRWD1, BSX, BTBD3, BTC, BTD, C12orf42, C1orf87, C6orf118, C6orf141, C8orf34, CA2, CA4, CAB39L, CABCOCO1, CACHD1, CACNA1D, CACNB2, CACNB4, CACNG5, CADM1, CADM2, CALCA, CAMTA1, CAP1, CAPN7, CARMIL1, CBLB, CCDC141, CCDC54, CCDC60, CCNL1, CDC7, CDH1, CDH12, CDH19, CDH9, CDKN1C, CDKN2B, CDKN3, CDR2, CELF2, CELF4, CETN1, CETN3, CFAP144, CFAP20DC, CFAP91, CHL1, CHODL, CHRM2, CHST11, CHSY1, CIBAR2, CIMIP6, CITED2, CLDN22, CLIP4, CLSTN1, CLSTN2, CLYBL, CMAS, CMKLR1, CNBD1, CNGB3, CNKSR2, CNOT2, CNTN1, CNTN6, CNTNAP5, COBL, COL4A3, COL8A1, COX18, CP, CPEB4, CPLX4, CPNE8, CPQ, CREBBP, CREBL2, CRIM1, CRTAP, CRYBA4, CSF1R, CSF3R, CSMD3, CSNK1G1, CSNK1G3, CTNNA1, CTNNAL1, CTNND2, CTTNBP2, CTXN3, CUBN, CUZD1, CXorf66, CYP19A1, CYP27A1, CYP46A1, CYP4V2, DAAM2, DACH1, DAO, DAOA, DCN, DCT, DDAH1, DDHD2, DDX20, DDX47, DENND1A, DGKI, DHRS3, DIAPH2, DICER1, DIPK2B, DISP1, DLG1, DLGAP1, DLGAP2, DMD, DMXL1, DNAAF6, DNAH5, DNAJC10, DOCK7, DORIP1, DPH5, DPYSL5, DRD1, DUSP10, DYNC2LI1, ECT2, EDEM1, EDEM3, EDNRB, EFEMP1, EFNA5, EFR3B, EIF1, EIF3F, EIF4E3, EIPR1, ELL, ELOVL5, ELOVL7, ENO1, ENOX2, ENPP2, EPB41, EPHB1, ERBB4, ERC1, ERC2, ERICH1, EVA1A, EXOC5, EXOC6B, EXT1, EYA2, EZR, F2R, F3, FAM13A, FAM204A, FAM53B, FAM76B, FAM89A, FAT3, FAT4, FBXL5, FBXO16, FBXO8, FGF10, FGF2, FGF3, FGFR2, FGFR3, FHIP1A, FIBIN, FIGN, FILIP1L, FLNB, FMN2, FMNL2, FOXE3, FOXJ1, FOXP4, FRAS1, FREM2, FRMD5, FRMPD4, FRY, FRZB, FSCB, FSHB, FSIP1, FTMT, FTO, FUNDC1, FUT8, FYB1, FYN, FZD8, G2E3, GAB1, GABRB1, GABRG3, GADD45A, GAL, GALNT15, GAS1, GAS7, GBE1, GCA, GEM, GEMIN8, GHITM, GINS2, GJA1, GJC1, GLIS3, GLUD2, GMNC, GMPS, GNA12, GNPNAT1, GOLM2, GOSR1, GOT2, GPC1, GPC5, GPCPD1, GPR143, GRAMD2B, GRIA1, GRID2, GRIK2, GRK4, GRM5, GRM8, GRPR, GSC, GSE1, GSG1, GSX2, GULP1, H2AC25, H3C4, HBB, HCRTR2, HDAC9, HERC3, HEXB, HGF, HIBADH, HK1, HKDC1, HLCS, HLF, HMGCL, HOMER2, HRCT1, HTR2A, HTR3D, HTRA4, ICA1, IER3, IER5, IFIT2, IFT25, IGF2BP3, IGFBP7, IKZF3, IL13RA2, IMMP2L, INHBA, INO80C, INSC, IPCEF1, IQCK, ITGA1, ITGA9, ITGB8, ITPR2, ITPRID2, ITSN1, IVNS1ABP, JAK1, JARID2, JAZF1, JCAD, JHY, KANK1, KBTBD12, KBTBD7, KCNC2, KCNH5, KCNJ16, KCNU1, KIAA1614, KIF21A, KIF26B, KIF6, KIFAP3, KIRREL3, KL, KLF13, KLF5, KLHL1, KLHL13, KLHL28, KLHL29, KMT2E, KRABD4, KRT39, KRTAP19-8, L3MBTL3, LAMA2, LAMP2, LAMTOR3, LBH, LGI1, LGSN, LHFPL2, LHFPL6, LIMCH1, LIMD1, LIMK1, LINGO2, LIPC, LMBR1, LMO1, LMO4, LMX1B, LNPEP, LNPK, LPIN1, LPP, LRATD2, LRFN5, LRIT3, LRMDA, LRPPRC, LRRC1, LRRC8C, LRRN1, LRRTM3, LRRTM4, LUZP2, LYPD1, LYPD6, LYPLAL1, LYRM1, LYZL1, LYZL2, LYZL4, MAB21L2, MACROD2, MAF, MAGEB2, MAIP1, MAML2, MANEA, MAP1B, MAP3K1, MAP7, MAPK10, MAPK4, MAST2, MAT2B, MBNL2, MCC, MCTP2, ME3, METTL21A, MFAP3L, MFF, MGAT5, MICU2, MID1, MID1IP1, MINDY4, MITF, MMP7, MOBP, MOXD1, MRPL37, MRPS9, MS4A6E, MSANTD4, MSGN1, MSI2, MSX2, MTA3, MTMR2, MTUS1, MX2, MYB, MYH11, MYH9, MYLK, MYO10, MYO1B, MYO7A, MYOF, MYT1L, NALCN, NANOS1, NAV2, NAV3, NBEA, NBEAL1, NCALD, NCAM2, NCK2, NCKAP5, NCOA7, NDUFAF4, NEBL, NECAB1, NECTIN3, NEDD1, NEDD4L, NEIL3, NEK2, NELFCD, NELL2, NETO2, NFATC1, NFE2L3, NFIA, NFKB1, NHLRC1, NHLRC3, NHS, NKAIN2, NLGN1, NLGN4X, NMBR, NMD3, NMUR2, NOAZFP, NOCT, NOL4, NOVA1, NPAS3, NPTX2, NRG3, NRIP1, NRSN1, NRXN3, NSMCE2, NTMT2, NUDT12, NUP210L, NUP93, NXPH1, NXPH2, NYAP2, ODC1, OGFOD1, OLFM4, OPA3, OPCML, OSBPL1A, OSTM1, OTX2, P2RY1, PAG1, PAK4, PALLD, PALM2AKAP2, PANK3, PAPPA, PARD3B, PARD6B, PARM1, PARVA, PBRM1, PBX3, PCDH10, PCDH7, PCGF5, PCMTD2, PCYT1B, PDE3A, PDE4DIP, PDE5A, PDGFC, PDGFRA, PDLIM3, PDLIM5, PELI2, PEX2, PHLDA1, PHLDB2, PHTF2, PIEZO2, PIGK, PITPNB, PJA1, PJA2, PKP2, PLCB4, PLCE1, PLCH1, PLCL2, PLEKHA5, PLEKHA7, PLEKHM3, PLPBP, PLSCR5, PLXNA1, PLXNA4, PMP22, PNPT1, POLA1, POM121L12, POMGNT2, PON1, POP5, POTEA, POU5F1B, POU6F2, PP2D1, PPA1, PPM1B, PPM1H, PPP2R1B, PPP3CA, PPP4R2, PPP6C, PRDM16, PRKACG, PRKAG2, PRKN, PRKX, PRMT3, PRMT6, PRR16, PRTG, PSAT1, PSD2, PSMF1, PTBP2, PTEN, PTH, PTH2R, PTK2B, PTP4A1, PTPN14, PTPN4, PTPRA, PTPRC, PTPRE, PTPRT, PXDNL, PYDC1, QTGAL, RAB11FIP1, RAB11FIP2, RAB38, RABGAP1L, RAD51AP2, RAG1, RAI14, RALY, RALYL, RANBP9, RAP2A, RAPGEF4, RASGEF1B, RASSF3, RASSF8, RAX, RBM43, RBM47, RBMS1, RBMS3, RBP1, RBP2, RCAN1, RCC1, RDH10, RDX, REEP3, REV1, REV3L, RFC3, RFESD, RFK, RFPL4B, RFXAP, RGL1, RGMA, RGR, RGS7, RHBG, RHOBTB3, RIT2, RLBP1, RNF150, RNF180, ROBO1, ROR1, RPA4, RPE65, RPL3, RPLP1, RPRM, RPS29, RREB1, RSPO2, RTL1, RUSC1, RXRG, SACK1B, SACS, SAMD12, SAMD5, SASH1, SAT1, SAV1, SCARA3, SCFD2, SCP2D1, SCRG1, SDC2, SDCBP, SDCCAG8, SDK1, SDR42E1, SEC61B, SEC63, SEMA3C, SEMA3D, SEMA3E, SETD7, SEZ6L, SFRP1, SFXN1, SGCD, SGCG, SGIP1, SGK1, SGK3, SGMS2, SH3BGRL, SH3BP4, SH3BP5, SH3KBP1, SH3RF1, SHANK2, SHCBP1, SIAH3, SIM1, SIX3, SLC10A2, SLC16A10, SLC16A9, SLC18A1, SLC20A2, SLC23A2, SLC25A13, SLC25A48, SLC28A3, SLC2A12, SLC30A10, SLC30A4, SLC35F5, SLC38A11, SLC38A2, SLC39A12, SLC3A1, SLC4A10, SLC71A1, SLC7A1, SLC9A8, SLC9B2, SLCO3A1, SLIT2, SLIT3, SLITRK5, SMAD3, SMAD6, SMARCA4, SMARCC1, SMC6, SMIM19, SMIM29, SMPX, SNCA, SNRK, SNX13, SNX18, SNX25, SNX29, SORBS2, SORBS3, SOSTDC1, SOX11, SOX5, SOX6, SOX8, SPATA13, SPATA31D3, SPATS2L, SPIN4, SPOCK3, SPOPL, SPRY1, SPRY2, SREK1, SRGAP1, SSBP2, SSMEM1, SSX2IP, ST3GAL6, ST6GAL1, STAM, STIM2, STK32B, STK39, STRIP2, STX8, SULF2, SULT2A1, SYBU, SYN3, SYNE1, SYNE2, SYNM, SYNPO, SYT16, SYT17, SYTL5, TAB2, TAF4B, TAFA2, TANC1, TANC2, TBC1D14, TBC1D15, TBC1D23, TBC1D5, TBC1D9, TBKBP1, TBL1X, TBX2, TCF21, TCF7, TENM2, TENM4, TFAP2A, TGFB2, TGFBR3, TGOLN2, THADA, THUMPD2, TICAM2, TIGD2, TINAG, TJP1, TJP2, TLCD4-RWDD3, TLE3, TLE4, TLR4, TM4SF4, TMCC3, TMEM132C, TMEM135, TMEM140, TMEM164, TMEM209, TMEM72, TMTC1, TNFAIP8, TNFRSF19, TNFSF13B, TNKS, TNRC6C, TNS1, TNS3, TOX, TPD52, TPGS2, TPK1, TPM1, TRAF3IP2, TRAK1, TRPC4, TRPM1, TRPM3, TRPM7, TSC22D1, TSN, TSPAN5, TSPAN7, TSPYL4, TTC28, TTC3, TTC7A, TTI2, TTLL4, TTLL6, TTR, TUT7, TYRP1, TYW5, UACA, UBAP1L, UBAP2, UBR4, UBR5, UBXN4, UNC5C, UQCRFS1, USH2A, USP25, USP38, USP44, UVRAG, VAT1L, VAV3, VDAC1, VGLL4, VIPR1, VIT, VNN1, VPS13A, VPS13D, VPS35L, VPS41, VSX2, VWA3A, WARS1, WASHC5, WDR11, WDR72, WNT5A, WSB1, WWC2, WWTR1, XAB2, XIRP2, XPNPEP1, XPO4, YAE1, ZC3H11D, ZC3H15, ZCCHC7, ZEB2, ZFAT, ZFHX4, ZFP36L1, ZFP90, ZHX1, ZHX2, ZMYND8, ZNF326, ZNF33B, ZNF385D, ZNF507, ZNF518B, ZNF608, ZNF609, ZNF708, ZNF804A, ZNRF3

Column: pbio.3001924.s011.xlsx-Ovlp_Peaks-lhx2_otx2-nearest_sym
Caption: 68% of the sites bound by LHX2 were also bound by OTX2 (864 sites; **S6 Table**)  Overlap between LHX2 and OTX2 ChIP-seq peaks.(XLSX)  Click here for additional data file
Genes (719): AAR2, AASDHPPT, ABCA1, ABCD3, ABHD2, ABL2, ABLIM1, ACBD5, ACBD6, ACE2, ACOXL, ACSM6, ACTRT2, ADAM17, ADAMTS18, ADAMTS5, ADAMTSL3, ADGRL2, ADGRL3, ADK, ADRB1, ADRB2, ADTRP, AFDN, AFF1, AGPAT3, AGPAT4, AGTR1, AKAIN1, AKAP7, AKIRIN2, AKT3, ALDH1A1, ALDH8A1, ALPK3, ANK2, ANK3, ANKRD28, ANKRD30A, ANO6, AP1S2, APCDD1, APH1B, APOLD1, APP, AQP1, ARHGAP21, ARHGAP22, ARL4A, ARL4C, ARRDC4, ARSB, ARSI, ASPM, ATG5, ATP10A, ATP13A4, ATP6V1E2, ATRNL1, ATXN2, ATXN7, AUH, B3GALT2, BACH1, BARHL2, BCAT1, BCL2L13, BCL6, BCOR, BMP4, BOD1L1, BORA, BORCS5, BRMS1L, BRWD1, BTC, BTD, C12orf42, C1orf87, C6orf118, C6orf141, C8orf34, CA4, CABCOCO1, CACHD1, CACNA1D, CACNG5, CALCA, CAP1, CAPN7, CBLB, CCDC141, CCDC54, CCNL1, CDC7, CDH12, CDH19, CDH9, CDKN1C, CDKN2B, CDKN3, CDR2, CELF2, CEP295, CETN1, CFAP144, CFAP20DC, CFAP91, CHL1, CHODL, CHRM2, CHST11, CHSY1, CIMIP6, CITED2, CLDN22, CLSTN1, CLSTN2, CLYBL, CMKLR1, CNBD1, CNGB3, CNKSR2, CNOT2, CNTN1, CNTN6, COBL, COL4A3, COL8A1, CPEB4, CPLX4, CPNE8, CREBBP, CREBL2, CRIM1, CRTAP, CRYBA4, CSF3R, CSMD3, CSNK1G3, CTNNA1, CTNNAL1, CTNND2, CTXN3, CUBN, CUZD1, CXorf66, CYP27A1, CYP4V2, DAAM2, DAOA, DCN, DCT, DDAH1, DDX20, DDX47, DENND1A, DGKI, DICER1, DISP1, DLG1, DLGAP1, DLGAP2, DMXL1, DNAAF6, DNAH5, DOCK7, DORIP1, DPH5, DPYSL5, DUSP10, DYNC2LI1, EDEM1, EDNRB, EFEMP1, EFNA5, EFR3B, EIF3F, EIF4E3, EIPR1, ELOVL7, ENOX2, ENPP2, ERBB4, ERC1, ERC2, ERICH1, EVA1A, EXOC5, EXOC6B, EXT1, EZR, F2R, F3, FAM13A, FAM204A, FAM76B, FAM89A, FAT4, FBXL5, FBXO16, FBXO8, FGF10, FGF2, FGF3, FGFR2, FIGN, FMN2, FMNL2, FOXJ1, FOXP4, FRAS1, FREM2, FRMD5, FRMPD4, FRY, FRZB, FSCB, FSHB, FSIP1, FUNDC1, FYB1, FZD8, G2E3, GAB1, GADD45A, GAS1, GAS7, GBE1, GCA, GEM, GHITM, GJA1, GJC1, GLIS3, GMNC, GMPS, GNPNAT1, GOLM2, GOT2, GPCPD1, GRAMD2B, GRIA1, GRID2, GRK4, GRM5, GRM8, GRPR, GSC, GSX2, H2AC25, H3C4, HDAC9, HERC3, HEXB, HGF, HIBADH, HKDC1, HOMER2, HRCT1, HTR2A, HTR3D, ICA1, IER3, IFT25, IGF2BP3, IGFBP7, IKZF3, IMMP2L, INO80C, IPCEF1, IQCK, ITGA1, ITGA9, ITGB8, ITPRID2, ITSN1, IVNS1ABP, JAK1, JARID2, JAZF1, JCAD, JHY, KBTBD12, KBTBD7, KCNC2, KCNH5, KCNJ16, KIAA1614, KIF21A, KIF26B, KL, KLF5, KLHL1, KLHL13, KLHL29, KMT2E, KRABD4, KRT39, KRTAP19-8, L3MBTL3, LAMP2, LAMTOR3, LBH, LGI1, LHFPL6, LIMCH1, LIMD1, LIMK1, LINGO2, LMBR1, LMNTD1, LMO1, LMO4, LMX1B, LNPEP, LNPK, LPIN1, LPP, LRATD2, LRFN5, LRMDA, LRPPRC, LRRC8C, LRRTM3, LUZP2, LYPD1, LYPD6, LYPLAL1, LYRM1, LYZL2, LYZL4, MAB21L2, MACROD2, MAF, MAML2, MANEA, MAP1B, MAP3K1, MAP3K20, MAP7, MAPK10, MAST2, MAT2B, MCTP2, METTL21A, MFF, MGAT5, MICU2, MID1, MID1IP1, MITF, MMP7, MOXD1, MRPL37, MRPS9, MSANTD4, MSI2, MSX2, MTMR2, MTUS1, MX2, MYB, MYLK, MYO10, MYO1B, MYO7A, MYOF, MYT1L, NALCN, NANOS1, NAV3, NBEA, NBEAL1, NCAM2, NCK2, NCKAP5, NCOA7, NDUFAF4, NEBL, NECAB1, NECTIN3, NEDD1, NEDD4L, NEIL3, NEK2, NELFCD, NELL2, NETO2, NFATC1, NFIA, NFKB1, NHLRC1, NHLRC3, NHS, NKAIN2, NLGN1, NMBR, NMUR2, NOCT, NOL4, NOVA1, NPAS3, NRG3, NRIP1, NRXN3, NSMCE2, NTMT2, NUDT12, NUP93, NXPH1, NXPH2, NYAP2, ODC1, OGFOD1, OLFM4, OPCML, OSBPL1A, OSTM1, OTX2, P3H2, PAG1, PALLD, PANK3, PAPPA, PARD3B, PARVA, PBRM1, PBX3, PCDH10, PCDH7, PCGF5, PCMTD2, PCYT1B, PDE3A, PDE4DIP, PDGFC, PDGFRA, PDLIM5, PELI2, PHLDA1, PHLDB2, PHTF2, PIGK, PITPNB, PKP2, PLCE1, PLCH1, PLCL2, PLEKHA5, PLEKHG7, PLEKHM3, PLPBP, PLSCR5, PLXNA1, PMP22, PNPT1, POLA1, POMGNT2, POU6F2, PP2D1, PPA1, PPM1B, PPP4R2, PPP6C, PRDM16, PRKACG, PRKAG2, PRKN, PRKX, PRMT3, PRMT6, PRTG, PSAT1, PSMF1, PTH, PTH2R, PTK2B, PTPN4, PTPRA, PTPRE, PTPRT, PXDNL, PYDC1, QTGAL, RAB38, RABGAP1L, RAD51AP2, RALYL, RANBP9, RAP2A, RAPGEF4, RASGEF1B, RASSF3, RBM47, RBMS1, RBMS3, RBP1, RBP2, RCAN1, RDH10, RDX, REEP3, REV1, REV3L, RFC3, RFESD, RFXAP, RGL1, RGMA, RGR, RGS7, RHBG, RHOBTB3, RIT2, RLBP1, RNF150, RNF180, ROBO1, RPE65, RPL3, RPRM, RPS29, RTL1, RUSC1, SACK1B, SACS, SAMD12, SAMD5, SASH1, SAV1, SCARA3, SCP2D1, SDC2, SDCBP, SEC61B, SEC63, SEMA3C, SEMA3D, SEMA3E, SETD7, SEZ6L, SFRP1, SGCD, SGCG, SGK1, SGK3, SGMS2, SH3BP4, SH3BP5, SH3KBP1, SHANK2, SIM1, SIX3, SLC10A2, SLC16A10, SLC16A9, SLC18A1, SLC20A2, SLC23A2, SLC25A13, SLC25A48, SLC28A3, SLC2A12, SLC30A10, SLC35F5, SLC38A11, SLC38A2, SLC39A12, SLC4A10, SLC71A1, SLC7A1, SLC9A8, SLC9B2, SLIT2, SLIT3, SLITRK5, SMAD3, SMAD6, SMARCA4, SMARCC1, SMC6, SMIM19, SMIM29, SNCA, SNRK, SNX18, SNX25, SNX29, SORBS2, SORBS3, SOSTDC1, SOX11, SOX5, SOX6, SOX8, SPATA31D3, SPATS2L, SPOCK3, SPRY1, SPRY2, SREK1, SRGAP1, SSBP2, SSX2IP, ST6GAL1, STAM, STIM2, STK39, STRIP2, STX8, SULF2, SULT2A1, SYNE2, SYT16, SYT17, SYTL5, TAFA2, TANC1, TANC2, TBC1D14, TBC1D15, TBC1D23, TBC1D5, TBC1D9, TCF21, TENM2, TENM4, TFAP2A, TGFB2, TGFBR3, THADA, TICAM2, TIGD2, TINAG, TJP1, TJP2, TLCD4-RWDD3, TLE3, TLE4, TLR4, TM4SF4, TMCC3, TMEM140, TMEM164, TMEM209, TMTC1, TNFAIP8, TNFRSF19, TNKS, TNRC6C, TNS1, TNS3, TPD52, TPGS2, TPK1, TRAF3IP2, TRPC4, TRPM1, TRPM3, TRPM7, TSC22D1, TSN, TSPAN7, TSPYL4, TTC28, TTC3, TTC7A, TTI2, TTLL4, TTR, TYRP1, TYW5, UACA, UBAP1L, UBAP2, UBR5, UBXN4, UQCRFS1, USH2A, USP25, USP38, USP44, UVRAG, VAT1L, VAV3, VDAC1, VGLL4, VIPR1, VIT, VPS13A, VPS13D, VPS35L, VPS41, VWA3A, WARS1, WASHC5, WDR72, WNT5A, WSB1, WWC2, XAB2, XIRP2, XPNPEP1, YAE1, ZC3H11D, ZC3H15, ZCCHC7, ZEB2, ZFAT, ZFHX4, ZHX1, ZHX2, ZMYND8, ZNF385D, ZNF507, ZNF608, ZNF804A, ZNRF3

Column: pbio.3001924.s011.xlsx-Ovlp_Peaks-lhx2_otx2-nearest_ensid
Caption: 68% of the sites bound by LHX2 were also bound by OTX2 (864 sites; **S6 Table**)  Overlap between LHX2 and OTX2 ChIP-seq peaks.(XLSX)  Click here for additional data file
Genes (711): AAR2, AASDHPPT, ABCA1, ABCD3, ABHD2, ABL2, ABLIM1, ACBD5, ACBD6, ACE2, ACOXL, ACTRT2, ADAM17, ADAMTS18, ADAMTS5, ADAMTSL3, ADK, ADRB1, ADRB2, ADTRP, AFDN, AFF1, AGPAT3, AGPAT4, AGTR1, AKAIN1, AKAP7, AKIRIN2, AKT3, ALDH1A1, ALDH8A1, ALPK3, ANK2, ANK3, ANKRD28, ANKRD30A, ANO6, AP1S2, APCDD1, APH1B, APOLD1, APP, AQP1, ARHGAP21, ARHGAP22, ARL4A, ARL4C, ARRDC4, ARSB, ARSI, ASPM, ATG5, ATP10A, ATP13A4, ATP6V1E2, ATRNL1, ATXN2, ATXN7, AUH, B3GALT2, BACH1, BARHL2, BCAT1, BCL2L13, BCL6, BCOR, BMP4, BOD1L1, BORA, BORCS5, BRMS1L, BRWD1, BTC, BTD, C12orf42, C1orf87, C6orf118, C6orf141, C8orf34, CA4, CABCOCO1, CACHD1, CACNA1D, CACNG5, CALCA, CAP1, CAPN7, CBLB, CCDC141, CCDC54, CCNL1, CDC7, CDH12, CDH19, CDH9, CDKN1C, CDKN2B, CDKN3, CDR2, CELF2, CETN1, CFAP144, CFAP20DC, CFAP91, CHL1, CHODL, CHRM2, CHST11, CHSY1, CIMIP6, CITED2, CLDN22, CLSTN1, CLSTN2, CLYBL, CMKLR1, CNBD1, CNGB3, CNKSR2, CNOT2, CNTN1, CNTN6, COBL, COL4A3, COL8A1, CPEB4, CPLX4, CPNE8, CREBBP, CREBL2, CRIM1, CRTAP, CRYBA4, CSF3R, CSMD3, CSNK1G3, CTNNA1, CTNNAL1, CTNND2, CTXN3, CUBN, CUZD1, CXorf66, CYP27A1, CYP4V2, DAAM2, DAOA, DCN, DCT, DDAH1, DDX20, DDX47, DENND1A, DGKI, DICER1, DISP1, DLG1, DLGAP1, DLGAP2, DMXL1, DNAAF6, DNAH5, DOCK7, DORIP1, DPH5, DPYSL5, DUSP10, DYNC2LI1, EDEM1, EDNRB, EFEMP1, EFNA5, EFR3B, EIF3F, EIF4E3, EIPR1, ELOVL7, ENOX2, ENPP2, ERBB4, ERC1, ERC2, ERICH1, EVA1A, EXOC5, EXOC6B, EXT1, EZR, F2R, F3, FAM13A, FAM204A, FAM76B, FAM89A, FAT4, FBXL5, FBXO16, FBXO8, FGF10, FGF2, FGF3, FGFR2, FIGN, FMN2, FMNL2, FOXJ1, FOXP4, FRAS1, FREM2, FRMD5, FRMPD4, FRY, FRZB, FSCB, FSHB, FSIP1, FUNDC1, FYB1, FZD8, G2E3, GAB1, GADD45A, GAS1, GAS7, GBE1, GCA, GEM, GHITM, GJA1, GJC1, GLIS3, GMNC, GMPS, GNPNAT1, GOLM2, GOT2, GPCPD1, GRAMD2B, GRIA1, GRID2, GRK4, GRM5, GRM8, GRPR, GSC, GSX2, H2AC25, H3C4, HDAC9, HERC3, HEXB, HGF, HIBADH, HKDC1, HOMER2, HRCT1, HTR2A, HTR3D, ICA1, IER3, IFT25, IGF2BP3, IGFBP7, IKZF3, IMMP2L, INO80C, IPCEF1, IQCK, ITGA1, ITGA9, ITGB8, ITPRID2, ITSN1, IVNS1ABP, JAK1, JARID2, JAZF1, JCAD, JHY, KBTBD12, KBTBD7, KCNC2, KCNH5, KCNJ16, KIAA1614, KIF21A, KIF26B, KL, KLF5, KLHL1, KLHL13, KLHL29, KMT2E, KRABD4, KRT39, KRTAP19-8, L3MBTL3, LAMP2, LAMTOR3, LBH, LGI1, LHFPL6, LIMCH1, LIMD1, LIMK1, LINGO2, LMBR1, LMO1, LMO4, LMX1B, LNPEP, LNPK, LPIN1, LPP, LRATD2, LRFN5, LRMDA, LRPPRC, LRRC8C, LRRTM3, LUZP2, LYPD1, LYPD6, LYPLAL1, LYRM1, LYZL2, LYZL4, MAB21L2, MACROD2, MAF, MAML2, MANEA, MAP1B, MAP3K1, MAP7, MAPK10, MAST2, MAT2B, MCTP2, METTL21A, MFF, MGAT5, MICU2, MID1, MID1IP1, MITF, MMP7, MOXD1, MRPL37, MRPS9, MSANTD4, MSI2, MSX2, MTMR2, MTUS1, MX2, MYB, MYLK, MYO10, MYO1B, MYO7A, MYOF, MYT1L, NALCN, NANOS1, NAV3, NBEA, NBEAL1, NCAM2, NCK2, NCKAP5, NCOA7, NDUFAF4, NEBL, NECAB1, NECTIN3, NEDD1, NEDD4L, NEIL3, NEK2, NELFCD, NELL2, NETO2, NFATC1, NFIA, NFKB1, NHLRC1, NHLRC3, NHS, NKAIN2, NLGN1, NMBR, NMUR2, NOCT, NOL4, NOVA1, NPAS3, NRG3, NRIP1, NRXN3, NSMCE2, NTMT2, NUDT12, NUP93, NXPH1, NXPH2, NYAP2, ODC1, OGFOD1, OLFM4, OPCML, OSBPL1A, OSTM1, OTX2, PAG1, PALLD, PANK3, PAPPA, PARD3B, PARVA, PBRM1, PBX3, PCDH10, PCDH7, PCGF5, PCMTD2, PCYT1B, PDE3A, PDE4DIP, PDGFC, PDGFRA, PDLIM5, PELI2, PHLDA1, PHLDB2, PHTF2, PIGK, PITPNB, PKP2, PLCE1, PLCH1, PLCL2, PLEKHA5, PLEKHM3, PLPBP, PLSCR5, PLXNA1, PMP22, PNPT1, POLA1, POMGNT2, POU6F2, PP2D1, PPA1, PPM1B, PPP4R2, PPP6C, PRDM16, PRKACG, PRKAG2, PRKN, PRKX, PRMT3, PRMT6, PRTG, PSAT1, PSMF1, PTH, PTH2R, PTK2B, PTPN4, PTPRA, PTPRE, PTPRT, PXDNL, PYDC1, QTGAL, RAB38, RABGAP1L, RAD51AP2, RALYL, RANBP9, RAP2A, RAPGEF4, RASGEF1B, RASSF3, RBM47, RBMS1, RBMS3, RBP1, RBP2, RCAN1, RDH10, RDX, REEP3, REV1, REV3L, RFC3, RFESD, RFXAP, RGL1, RGMA, RGR, RGS7, RHBG, RHOBTB3, RIT2, RLBP1, RNF150, RNF180, ROBO1, RPE65, RPL3, RPRM, RPS29, RTL1, RUSC1, SACK1B, SACS, SAMD12, SAMD5, SASH1, SAV1, SCARA3, SCP2D1, SDC2, SDCBP, SEC61B, SEC63, SEMA3C, SEMA3D, SEMA3E, SETD7, SEZ6L, SFRP1, SGCD, SGCG, SGK1, SGK3, SGMS2, SH3BP4, SH3BP5, SH3KBP1, SHANK2, SIM1, SIX3, SLC10A2, SLC16A10, SLC16A9, SLC18A1, SLC20A2, SLC23A2, SLC25A13, SLC25A48, SLC28A3, SLC2A12, SLC30A10, SLC35F5, SLC38A11, SLC38A2, SLC39A12, SLC4A10, SLC71A1, SLC7A1, SLC9A8, SLC9B2, SLIT2, SLIT3, SLITRK5, SMAD3, SMAD6, SMARCA4, SMARCC1, SMC6, SMIM19, SMIM29, SNCA, SNRK, SNX18, SNX25, SNX29, SORBS2, SORBS3, SOSTDC1, SOX11, SOX5, SOX6, SOX8, SPATA31D3, SPATS2L, SPOCK3, SPRY1, SPRY2, SREK1, SRGAP1, SSBP2, SSX2IP, ST6GAL1, STAM, STIM2, STK39, STRIP2, STX8, SULF2, SULT2A1, SYNE2, SYT16, SYT17, SYTL5, TAFA2, TANC1, TANC2, TBC1D14, TBC1D15, TBC1D23, TBC1D5, TBC1D9, TCF21, TENM2, TENM4, TFAP2A, TGFB2, TGFBR3, THADA, TICAM2, TIGD2, TINAG, TJP1, TJP2, TLCD4-RWDD3, TLE3, TLE4, TLR4, TM4SF4, TMCC3, TMEM140, TMEM164, TMEM209, TMTC1, TNFAIP8, TNFRSF19, TNKS, TNRC6C, TNS1, TNS3, TPD52, TPGS2, TPK1, TRAF3IP2, TRPC4, TRPM1, TRPM3, TRPM7, TSC22D1, TSN, TSPAN7, TSPYL4, TTC28, TTC3, TTC7A, TTI2, TTLL4, TTR, TYRP1, TYW5, UACA, UBAP1L, UBAP2, UBR5, UBXN4, UQCRFS1, USH2A, USP25, USP38, USP44, UVRAG, VAT1L, VAV3, VDAC1, VGLL4, VIPR1, VIT, VPS13A, VPS13D, VPS35L, VPS41, VWA3A, WARS1, WASHC5, WDR72, WNT5A, WSB1, WWC2, XAB2, XIRP2, XPNPEP1, YAE1, ZC3H11D, ZC3H15, ZCCHC7, ZEB2, ZFAT, ZFHX4, ZHX1, ZHX2, ZMYND8, ZNF385D, ZNF507, ZNF608, ZNF804A, ZNRF3
